Paper: PMC12487831
Source: Rummagene, which extracts columns of genes from supplementary tables. Genes are given as human symbols even where the study used another organism, and not in the table's order.

Column: 2352.nxml-Table_1-Unnamed_0
Genes (19): ADNP, ARID1B, ASH1L, CHD2, CHD8, DSCAM, DYRK1A, KMT2C, MBD5, MYT1L, PHF2, POGZ, PTEN, SCN2A, SETD5, SHANK2, SLC6A1, SPAST, WAC
